Paper: PMC8077712
Gene lists read by software from the paper's tables and supplementary files (Rummagene). Names were converted to human gene symbols, whatever the organism studied; row order is not kept.

Column: 6655425.f2.docx-0-Gene_symbol
Caption: Click here for additional data file
Genes (11): AKT1, CST7, FKBP5, GADD45A, PLEKHO1, PRR5L, PTPN6, SH2B3, SORT1, SULF2, VNN1
